Paper: PMC521178
Source: Rummagene, which extracts columns of genes from supplementary tables. Genes are given as human symbols even where the study used another organism, and not in the table's order.

Column: pbio.0020363.st013.xls-target_comparison_txt-Unnamed_0
Caption: agreement between the sites validated in this way and our predicted targets (details in **Table S13**)  Overlap of the Predicted Targets with Validated Gene Targets from Lewis et al. (2003) and Kiriakidou et al. (2004) (68 KB XLS)  Click here for additional data file
Genes (12): LDLR, MAPK14, TPPP3, CSF1, G6PD, VAMP2, BDNF, DLK1, PTEN, CLOCK, EZH2, LIN28A

Column: pbio.0020363.st013.xls-target_comparison_txt-Unnamed_5
Genes (17): POU4F2, PTEN, ATAT1, BDNF, MYCN, LIN28A, CXCL12, TPPP3, PARP8, G6PD, HOXA5, EZH2, CLOCK, MECP2, SMAD1, MAPK14, CSF1

Column: pbio.0020363.st009.xls-FMRP_hits_txt-Unnamed_1
Caption: Are FMRP-bound messages enriched in predicted targets? Using five different datasets (**Table S9**)  Predicted Targets That Are Associated with FMRP(678 KB XLS)  Click here for additional data file
Genes (260): ACTG1, EEF1A1, DDIT4, UNC5A, MN1, DYNLL1, NCSTN, ASIC2, NR3C1, TPP1, LINGO1, DLG3, BANF1, SLC7A8, SRPK1, BCL2L1, PLEKHG1, MAP4, TGFBR2, GRIK5, BLZF1, CSK, ULK1, NRIP1, AZIN1, MAP4K4, MLF2, DLX2, KCNJ4, FGFR1, ADGRB2, AREL1, UBE2B, DNM1, EIF4G3, PTPN9, DYNC1LI2, ZNF423, URM1, ALAS2, GNAI2, TIPARP, XPO6, PTPA, PPP1R37, DNM1L, HUWE1, TNRC6C, CLTC, GNB1, EPC2, JPH3, FKBP1A, CDK13, RAB11FIP3, ANK2, MAP1B, TSHZ3, NR2F2, HNRNPUL1, NWD2, ASXL1, PTPRK, HTR2C, GLA, DDX54, RPGRIP1, HMGA1, FKBP3, OTUB1, PER1, SAMD4A, CIC, PIK3CB, OCRL, HNRNPA2B1, PPP1R13B, HECA, BAZ1B, GABRA3, STX5, RNF44, MAP1A, CTBP1, FAM120A, DAB1, GPM6A, ST3GAL6, MARK2, SOS2, HNRNPL, PTK2, HIVEP2, AFF2, LUC7L2, PHF12, MACF1, NIPBL, DDX5, DAZAP2, CHTF8, SF3B4, DLX1, DLG4, MMP13, SEMA3F, APP, SCMH1, RFX7, ATP6V0C, STIM1, BLTP2, RAB5B, PDE2A, DCLRE1B, SLC9A1, MPRIP, EIF5, PPP6C, TIAL1, CHPF, HTR1B, GNAZ, USP34, RAPGEFL1, CALU, GAB2, MINK1, SLITRK5, SASH1, DAG1, ATXN2L, CBFA2T3, UBE2D2, VIM, SOX4, CYB5R3, CSNK1G2, DST, LMAN1, PDIA3, HES1, RELA, PBX3, SOCS2, HIVEP1, CEP170B, BAIAP2, SNRK, RAB3A, CNPPD1, ITPR1, EHMT1, CACNA1D, TRO, SPEN, ITCH, COL2A1, TESK1, LYPLA2, ZNF385A, ATP2A2, FRMPD3, STK10, SDC3, RNF2, BCKDK, NAV1, MAPRE3, NFIB, RTN4R, LRRC59, FGD1, PUM2, DGKZ, TP63, ARAF, CALB1, GORASP2, RALGDS, CHST8, MYT1L, KMT2E, PLXNA2, CNNM2, WNT4, ERG28, FHOD3, POU4F1, NCOR1, PITPNM2, UBN1, OAZ2, MDK, SETD5, COBL, CS, KDM5C, SFPQ, GABRA2, NFYA, ZC3H4, TBR1, DLGAP4, ARHGDIB, NRN1, NEDD9, ACSL3, ZNF236, SH3BP1, ZC4H2, LRFN3, YWHAE, IGF1R, PSME3, F2R, IDH3G, ACTB, FXR1, KLHL29, CDK5R1, USP2, DOCK9, STAU1, MARCKSL1, DAB2IP, NFYB, GIT1, CDH11, R3HDM1, MADD, PSME4, HCFC1, GPS2, SNRPA, CALR, GPRIN1, SHOX2, LRRC4, PPP1R9B, SDC1, DMWD, RAP2A, KCNH2, PIK3R2, CAMSAP2, ATP1B2, WNK1, PCDHA6, ABHD6, HEXIM1, PHLPP1, TBC1D20, FMR1, GPT2, BASP1, GTF3C2, ADCY3, DHX30, PHF1

Column: pbio.0020363.st009.xls-FMRP_hits_txt-Unnamed_2
Caption: Are FMRP-bound messages enriched in predicted targets? Using five different datasets (**Table S9**)  Predicted Targets That Are Associated with FMRP(678 KB XLS)  Click here for additional data file
Genes (220): PITPNM2, DMWD, CACNA1D, RAB5B, STX5, YWHAE, DLX1, FNDC3A, SLC7A8, SDC3, TPP1, F2R, R3HDM1, DAB1, CDK5R1, NR3C1, RALGDS, GNB1, CHST8, STAU1, KMT2E, CLN3, PDE2A, NCOR2, PTPN9, SH3BP1, FGD1, RPGRIP1, DNM1L, CDK13, HIVEP2, LUC7L2, PTMA, PTK2, NRN1, BAIAP2, SLC9A1, ANK2, ASXL1, DST, WNT4, PTPRK, MAP1B, NR2F2, RNF2, GIT1, STIM1, PCDHA13, SOCS2, NAV1, ATP6V0C, PHF2, TBR1, PDIA3, DDX5, PSME4, CLTC, MN1, MADD, RAP2A, RTN4R, CDH11, BAZ1B, GLA, DLG3, COL5A2, HECA, DLX2, MAPRE3, ARAF, UBE2D3, UBE2B, ITPR1, GPT2, MMP13, ARHGDIB, KDM5C, EIF5, SF3B4, CSNK1G2, HMGA1, PUM2, LYPLA2, TIAL1, PHF12, GORASP2, ATP2A2, FAM120A, SCMH1, NEDD9, ELAVL3, PPP1R13B, DLG4, HES1, DDX54, FXR1, TESK1, STK10, PTPA, WNK1, NFIB, RNF39, TRO, CBFA2T3, SEMA3F, ERG28, GPM6A, SHOX2, USP2, CTBP1, GAB2, BLZF1, NRIP1, DAZAP2, IDH3G, MAP4K4, MLF2, DAG1, EIF4G3, RELA, PPP1R9B, NCOA6, MAP4, CNNM2, ALAS2, JPH3, FKBP1B, KCNJ4, MDK, PSME3, PLEKHG1, GRIK5, FMR1, GNAI2, ZNF236, IGF1R, HTR1B, CALB1, DHX30, DCLRE1B, FKBP3, ADGRB2, OAZ2, ITCH, ZC3H4, VDAC1, APP, LMAN1, ASIC2, ATP1B2, HNRNPL, PBX3, PER1, SOX4, BRD2, HCFC1, MACF1, TP63, GABRA5, GDI1, CALU, CSK, DYNLL1, CS, SFPQ, AFF2, PIK3CB, AGPAT1, TGFBR2, DGKZ, NFYB, TBC1D20, SDC1, OCRL, HOXC6, RNF44, PHF1, MTOR, VIM, SOS2, PHLPP1, DAB2IP, CALR, NCOR1, PRRC2A, EGFL8, ACSL3, POU4F1, BANF1, RAB3A, GTF3C2, UBN1, SRPK1, SNRPA, ABHD6, HTR2C, GABRA2, KCNH2, SAMD4A, NFYA, DYNC1LI2, CIC, ADCY3, BCL2L1, HNRNPA2B1, FGFR1, PIK3R2, BASP1, PPP6C, ACTB, MAP1A, ULK1, GNAZ, PLXNA2, HIVEP1, AZIN1, USP34, EEF1A1, PCBP2, MARK2

Column: pbio.0020363.st012.xls-consv_vert_targets_txt-Unnamed_1
Caption: target genes between fish and mammals indicates a wide functional range of conserved targets (**Table S12**)  Conserved Vertebrate Target Genes(621 KB XLS)  Click here for additional data file
Genes (215): PPM1E, FBXO33, KPNA1, USP2, RHBDF2, RNF145, SOS2, APP, LSM12, SASH1, SLC6A1, LARP1, YY1, ZNRF3, LINGO2, GLIS2, ZBTB34, MED12, REST, CDK17, NUAK1, NOG, RAB34, TP63, AUP1, CNTNAP1, RELCH, LHX9, MEOX2, SAT1, VPS18, TRIP12, CA7, FXR1, HMGXB4, LENG8, ALAS2, SOX4, GAD1, ACIN1, GRSF1, PPM1D, SERTAD2, RLIM, MATR3, CCNT2, MAPK7, NECTIN3, TENT5A, PTPN9, TM9SF2, YWHAZ, SPDYA, HLF, CAPZB, NTRK2, SEH1L, NRXN3, DPYSL3, FXR2, SNX27, NHSL3, RAD21, ACSL4, HECTD1, TNRC6A, PAX6, ASIC1, ZFYVE26, DCLRE1B, HES1, YWHAG, UBR7, ZZZ3, TTBK1, BHLHE41, SALL1, UNCX, GPHN, RASGRF1, LRATD1, MAP3K10, DRGX, DICER1, ZFX, MLF2, RTN1, PPP1R37, NMT1, MAML1, ABRAXAS2, TBX20, UNC80, VAPA, RNF19A, NR4A2, ZFAND3, NCAN, UBE3A, INPPL1, WT1, TARDBP, FRMPD3, PPP6C, CIC, POU3F1, HOXC8, CCDC6, DLST, SCN1B, PPP2R5E, WTAP, ADGRL1, VASP, PORCN, SERBP1, TSHZ3, ACVR1B, CANX, ZBTB18, TMEM63B, SOX21, JDP2, DHX15, HTRA1, TAX1BP1, SSR3, IRF7, KCNC4, NTF3, TP53INP1, KTN1, DNAJC13, MACF1, FNDC3B, NFAT5, ADNP, MYCN, KAT7, UBE2Z, GYS1, SLC25A44, SEPTIN7, KCNJ2, SKI, ELF2, MNT, KCNAB1, EIF4E, BCL9, ZDHHC5, CCNY, ARNT, TMEM165, HMBOX1, HIC1, ZFPM2, EGR1, MAB21L1, MMP14, PIK3R1, NR2C2, SIN3A, CPD, RORA, LARP4, NLGN2, GORASP2, SPIN1, CLTC, GNA13, BTBD10, UBE2D2, NEDD4L, MYT1L, FIGN, CABP1, DCBLD2, VLDLR, BHLHE40, DHX40, NRP2, DERA, SRSF7, ZNF608, RAB9B, ZMYM2, JAZF1, CCNL1, SOCS6, EP300, CALD1, LZTR1, FLRT3, HYCC2, FOSB, RGP1, SLC30A3, SLITRK4, NAV3, GATA3, RALGDS, PHOX2B, BSDC1, PHB1, COL1A2, ATF7, FEM1C, ADCY6, RNF146, METAP1D, CELF3, KCTD9, GRAMD1A, TTYH3

Column: pbio.0020363.st011.xls-cpe_hits_txt-Unnamed_1
Caption: within the top 170 target genes with 6–20 sites in their UTRs (Figure 4; **Table S11**)  Target Genes That Contain Predicted CPE Motifs(529 KB XLS)  Click here for additional data file
Genes (235): NID1, SPCS1, SAR1B, TWIST1, GATM, ABHD17C, NEUROD1, CCNL1, PPP5C, SEC24B, DUSP1, SETD1A, AHCTF1, ADCY6, HECTD1, STAB1, KCTD5, ITGA9, MTA1, NEXN, MIF4GD, PTGES3, KLHL34, PLEKHG5, ATXN2L, ERP44, CALM2, B3GALNT2, CSNK1A1, ATP1A1, KCNAB1, RPS6KB1, CTTNBP2, ELAVL1, SNX5, CCDC158, ARNT, HNRNPD, RASL11B, PPP1R3A, MAPK6, LRP5, FGFR2, IARS2, MTMR3, CARTPT, SEMA4C, SRSF2, FLRT3, OMG, PPIG, PPM1E, GINS3, TTYH3, PLK2, PLAGL2, SERPINF2, GLUD1, CKS1B, CDC73, EPDR1, EGLN1, LMO1, RND3, MBTPS2, GARRE1, SEMA4B, CACNB2, MAPRE3, RP2, PAN2, CASKIN1, GALNT2, ABHD3, STIP1, BIRC6, ACTL6A, GPC4, GPHN, ZMYND11, UST, MGAT4B, KAT2B, HOXB6, CLTRN, NEDD9, ZMYM3, CEP41, SOX11, RGS2, FBN2, CDH5, FN1, INPPL1, PUM2, CAMTA1, CHD4, SKP1, NEXMIF, RNF122, NCKAP1, VASP, RABGAP1L, KHDRBS3, CCAR1, SMOC2, SIDT2, PATZ1, MLLT3, DCLRE1B, OGG1, NCKAP5L, ENY2, EXOC5, GPT2, VEZF1, RAB6A, DYRK3, CNTFR, SLC39A7, ATXN7L3, SPSB1, SCG2, HEMGN, KLF4, MAL2, SOCS1, TMEM168, TAF5, ACSL1, DBN1, STOML2, ACIN1, FUBP3, GSPT1, LAMP1, EIF4G1, LINGO1, ATP6AP2, PPP2R5C, DOLPP1, SMAD7, NRIP1, VEGFD, PLXNC1, COPB1, DCAF8, SHMT2, TMEM109, PTPN5, BBS1, TRAFD1, FOXF2, DAB1, PDK4, RNF145, LRFN4, PIP5K1A, GRB2, RBM39, MIA2, PTEN, PPP2R5B, UNC80, HMGXB4, SYNCRIP, EDEM1, NUDCD1, KRIT1, PPP2R1A, IL4, ASIC4, IREB2, GRM2, ADAMTS1, CITED2, DDHD2, NFYC, YBX1, SATB1, USP38, SRPK2, MBNL1, UBE2Z, CDK2, SLC25A12, HOXD8, INTS13, NTF3, MYL12B, ARHGEF6, GADD45A, RAF1, STAT6, DAZAP2, NFE2L2, BCL11A, PTPN2, SPTSSA, NR2C2, GRM4, NECAB1, DCDC1, GATA2, ADGRA2, CLCN2, EZH2, MLLT10, ATP1B3, JUN, H3-3A, UBTD2, SCARB1, TM9SF2, HES1, SLC9D1, MLX, PPP1R14B, BTG2, GPR101, NDC1, THOC1, GOLPH3L, RTN4R, DUSP22, CHEK1, RBM4B, CRTC2, ESM1, MYC, ZNF608, CHST9, EFNA1, SEZ6, ANKRD23

Column: pbio.0020363.st011.xls-cpe_hits_txt-Unnamed_2
Caption: within the top 170 target genes with 6–20 sites in their UTRs (Figure 4; **Table S11**)  Target Genes That Contain Predicted CPE Motifs(529 KB XLS)  Click here for additional data file
Genes (194): CDC73, ERP44, ITGA9, MGAT4B, DAZAP2, ESM1, SERPINF2, DAB1, COPB1, FLRT3, TWIST2, HEMGN, UST, TM9SF2, VASP, EXOC5, HES1, NEUROD1, NEDD9, CAMTA1, PPP2R1A, CDH5, PTPN2, EZH2, GPT2, GPHN, MBD5, STOML2, SHMT2, CEP41, NTF3, SMOC2, PTPN5, CNTFR, EFNA1, ZMYM3, STIP1, TAT, PPM1E, MAPK6, TAF15, RGS2, DUSP22, ACIN1, FN1, AGPAT1, SEC24B, SLC39A7, GALNT2, SLC9D1, KAT2B, CTTNBP2, HOXD8, SPRY4, FGFR2, SNX5, KCNAB1, IL4, DLL1, STAB1, CLCN2, H3-3B, OGG1, ABHD3, CHST9, DBN1, PLXNC1, STK38L, GRB2, PTEN, ELAVL1, MLLT3, CITED2, PUM2, RASSF9, NCOA6, ATP6AP2, SPTSSA, KHDRBS3, RNF122, KLF4, ADGRA2, VEZF1, MAL2, NID1, DUSP1, SRSF2, PPP5C, GSPT1, MLLT10, SOX11, NFE2L2, NR2C2, MYC, BCL11A, GRM4, ATP1A1, SCG2, CCNL1, SEZ6, HMGXB4, SCARB1, PIP5K1A, PAN2, VEGFD, EIF4G1, ADCY6, DPP3, THOC1, RND3, DCLRE1B, ESRRG, CHEK1, HOXB6, TNFRSF25, PPP2R5B, ASIC4, SATB1, PLAGL2, ACSL6, ADAMTS1, MTMR3, PCBP2, TAF5, PPIG, PATZ1, OMG, KRIT1, STAT6, HNRNPD, NFYC, BTG2, SKP1, FOXF2, BIRC6, USP38, SLC25A12, EGLN1, SAR1B, IRS4, JUN, FBN2, FUBP3, CACNB2, PPP1R14B, MAPRE3, ARNT, HECTD1, RTN4R, LRP5, FNDC3A, SEMA4B, RBM39, CALM2, MIA2, LAMP1, ARHGEF6, NCKAP1, RAB6A, DYRK3, RP2, GATA2, ATP1B3, SRPK2, MBNL1, CKS1B, MTA1, CHD4, PPP1R3A, CSNK1A1, LGR4, NRIP1, YBX1, GRM2, INPPL1, GATM, LMO1, RAF1, RPS6KB1, PCGF2, CDK2, PPP2R5C, MBTPS2, SOCS1, GADD45A, GLUD1, RNPS1, NECAB1, PDK4, IREB2, SEMA4C, GPR101, MLX, GPC4

Column: pbio.0020363.st001.xls-mirnas_in_introns_txt-Unnamed_3
Caption: et al. 2002, sometimes in clusters and frequently in introns (25% of human miRNAs; **Table S1**)  Human miRNAs in Introns(25 KB XLS)  Click here for additional data file
Genes (34): CTDSPL, PDE2A, ABLIM2, PANK2, TRPM1, CLCN5, CTDSP1, TANGO2, NR6A1, GPC1, AOPEP, SLIT3, GABRA3, EGFL7, ZRANB2, PANK1, MCM7, HNRNPK, GABRE, IARS2, TMEM245, PTPRN, TLN2, PANK3, DNM2, LPP, DNM1, SLIT2, R3HDM1, COPZ2, HUWE1, SMC4, TRPM3, MIB1
